Paper: PMC12721125 (part 164 of 164)
Source: Rummagene, which extracts columns of genes from supplementary tables. Genes are given as human symbols even where the study used another organism, and not in the table's order.

Column: peerj-13-20467-s007.xlsx-c2_cp_kegg_v2023_1_Hs_symbols-Unnamed_197
Genes (7): FYN, NCKAP1L, OR8B12, CDC42, IFNA14, HTR1E, COL4A2

Column: peerj-13-20467-s007.xlsx-c2_cp_kegg_v2023_1_Hs_symbols-Unnamed_198
Genes (7): RASGRP1, OR8K3, RRAS, MMP9, PIK3CG, CCR8, CTSG

Column: peerj-13-20467-s007.xlsx-c2_cp_kegg_v2023_1_Hs_symbols-Unnamed_199
Genes (7): MLH1, IFNA16, PIK3R1, CACNA2D1, ARAF, OR8K1, P2RY2

Column: peerj-13-20467-s007.xlsx-c2_cp_kegg_v2023_1_Hs_symbols-Unnamed_200
Genes (7): CACNB1, GNG12, OR6T1, COL4A4, IL26, HTR1A, PIK3R2

Column: peerj-13-20467-s007.xlsx-c2_cp_kegg_v2023_1_Hs_symbols-Unnamed_201
Genes (6): SRF, CXCL16, OR10S1, MRAS, SPI1, GZMA

Column: peerj-13-20467-s007.xlsx-c2_cp_kegg_v2023_1_Hs_symbols-Unnamed_202
Genes (6): IKBKB, EDNRB, ITGA6, IL10, OR1K1, CACNB2

Column: peerj-13-20467-s007.xlsx-c2_cp_kegg_v2023_1_Hs_symbols-Unnamed_203
Genes (6): MDM2, SOS2, OR4D5, EDA2R, DIAPH2, CHRM1

Column: peerj-13-20467-s007.xlsx-c2_cp_kegg_v2023_1_Hs_symbols-Unnamed_204
Genes (6): ARNT2, OR2A2, CHRNA10, CACNB3, IL10RA, ITGA2

Column: peerj-13-20467-s007.xlsx-c2_cp_kegg_v2023_1_Hs_symbols-Unnamed_205
Genes (6): CHRM2, IL10RB, OR8H2, ITGAV, CACNB4, ITGA1

Column: peerj-13-20467-s007.xlsx-c2_cp_kegg_v2023_1_Hs_symbols-Unnamed_206
Genes (6): EPOR, OR8H3, CHUK, TIAM2, CHRM4, ITGB1

Column: peerj-13-20467-s007.xlsx-c2_cp_kegg_v2023_1_Hs_symbols-Unnamed_207
Genes (6): PIK3CA, IL11, CHRM3, AKT3, OR10G9, CACNG1

Column: peerj-13-20467-s007.xlsx-c2_cp_kegg_v2023_1_Hs_symbols-Unnamed_208
Genes (6): OR5T1, IL3RA, PRKCB, LTB4R2, EGLN2, PIK3CB

Column: peerj-13-20467-s007.xlsx-c2_cp_kegg_v2023_1_Hs_symbols-Unnamed_209
Genes (6): PIK3CD, TAAR8, RAF1, IL3, OR5T3, DAPK3

Column: peerj-13-20467-s007.xlsx-c2_cp_kegg_v2023_1_Hs_symbols-Unnamed_210
Genes (6): EGLN3, PRKCA, OR5T2, CNR2, ARHGEF1, IL2RG

Column: peerj-13-20467-s007.xlsx-c2_cp_kegg_v2023_1_Hs_symbols-Unnamed_211
Genes (6): TNF, CNR1, MYLK3, EGFR, OR56A4, DAPK1

Column: peerj-13-20467-s007.xlsx-c2_cp_kegg_v2023_1_Hs_symbols-Unnamed_212
Genes (6): PIAS1, CYSLTR1, OR5B21, IL2RB, PIK3CG, PAK2

Column: peerj-13-20467-s007.xlsx-c2_cp_kegg_v2023_1_Hs_symbols-Unnamed_213
Genes (6): FGF20, OR56A1, CCR1, PIK3R1, CALCR, MKNK1

Column: peerj-13-20467-s007.xlsx-c2_cp_kegg_v2023_1_Hs_symbols-Unnamed_214
Genes (6): OR8H1, PLA2G3, XCL2, RELA, GNRHR, PIK3R2

Column: peerj-13-20467-s007.xlsx-c2_cp_kegg_v2023_1_Hs_symbols-Unnamed_215
Genes (5): APPL1, IFNGR2, PRKCG, GABBR2, OR51F1

Column: peerj-13-20467-s007.xlsx-c2_cp_kegg_v2023_1_Hs_symbols-Unnamed_216
Genes (5): PTPN7, EGF, FH, TAAR5, OR10G8

Column: peerj-13-20467-s007.xlsx-c2_cp_kegg_v2023_1_Hs_symbols-Unnamed_217
Genes (5): LPAR2, CCL1, VEGFA, CALML6, RAPGEF2

Column: peerj-13-20467-s007.xlsx-c2_cp_kegg_v2023_1_Hs_symbols-Unnamed_218
Genes (5): VIPR2, OR52N1, TNFRSF10A, HSP90AA1, HSPA1L

Column: peerj-13-20467-s007.xlsx-c2_cp_kegg_v2023_1_Hs_symbols-Unnamed_219
Genes (5): OR5M8, VIPR1, IFNG, VEGFC, CACNA1A

Column: peerj-13-20467-s007.xlsx-c2_cp_kegg_v2023_1_Hs_symbols-Unnamed_220
Genes (5): IFNGR1, HSPA1B, GPR156, OR5M3, VEGFB

Column: peerj-13-20467-s007.xlsx-c2_cp_kegg_v2023_1_Hs_symbols-Unnamed_221
Genes (5): TAAR2, TNFRSF10D, WNT5B, RAC2, OR5M11

Column: peerj-13-20467-s007.xlsx-c2_cp_kegg_v2023_1_Hs_symbols-Unnamed_222
Genes (5): IFNB1, GRM4, CCND1, HSPA2, OR5K2

Column: peerj-13-20467-s007.xlsx-c2_cp_kegg_v2023_1_Hs_symbols-Unnamed_223
Genes (5): GRM5, CACNA1D, TRAF4, OR51B4, TNFRSF11A

Column: peerj-13-20467-s007.xlsx-c2_cp_kegg_v2023_1_Hs_symbols-Unnamed_224
Genes (5): GRM2, CACNA1E, TNFRSF10B, OR13D1, BCL2

Column: peerj-13-20467-s007.xlsx-c2_cp_kegg_v2023_1_Hs_symbols-Unnamed_225
Genes (5): IFNAR1, KISS1R, PDGFA, RAC3, OR52A5

Column: peerj-13-20467-s007.xlsx-c2_cp_kegg_v2023_1_Hs_symbols-Unnamed_226
Genes (5): GRM3, TNFRSF10C, FGF22, OR51M1, CACNA1B

Column: peerj-13-20467-s007.xlsx-c2_cp_kegg_v2023_1_Hs_symbols-Unnamed_227
Genes (5): OR4D9, HSPA1A, GRM8, IFNAR2, PDGFB

Column: peerj-13-20467-s007.xlsx-c2_cp_kegg_v2023_1_Hs_symbols-Unnamed_228
Genes (5): OR51B6, BCL2L1, IL1RAP, CHRNG, PLA2G12B

Column: peerj-13-20467-s007.xlsx-c2_cp_kegg_v2023_1_Hs_symbols-Unnamed_229
Genes (5): PDGFRA, CHRNE, IL1B, OR4D10, CACNA1C

Column: peerj-13-20467-s007.xlsx-c2_cp_kegg_v2023_1_Hs_symbols-Unnamed_230
Genes (5): MSH2, DUSP8, OR5AN1, GRM6, AMHR2

Column: peerj-13-20467-s007.xlsx-c2_cp_kegg_v2023_1_Hs_symbols-Unnamed_231
Genes (5): IL1R1, OR4F17, CACNA1F, VHL, CHRND

Column: peerj-13-20467-s007.xlsx-c2_cp_kegg_v2023_1_Hs_symbols-Unnamed_232
Genes (5): OR51G2, HRH3, AMH, CACNA1S, VEGFD

Column: peerj-13-20467-s007.xlsx-c2_cp_kegg_v2023_1_Hs_symbols-Unnamed_233
Genes (5): GRM7, IL2RA, OR5AR1, MAP4K1, RALBP1

Column: peerj-13-20467-s007.xlsx-c2_cp_kegg_v2023_1_Hs_symbols-Unnamed_234
Genes (5): OR2AE1, HSP90AB1, IL20RB, GRM1, TNFRSF1A

Column: peerj-13-20467-s007.xlsx-c2_cp_kegg_v2023_1_Hs_symbols-Unnamed_235
Genes (5): CHRNA9, DUSP9, OR51E2, MSH3, IL21

Column: peerj-13-20467-s007.xlsx-c2_cp_kegg_v2023_1_Hs_symbols-Unnamed_236
Genes (5): OR4F16, PPM1A, CRK, TNFSF18, F2RL3

Column: peerj-13-20467-s007.xlsx-c2_cp_kegg_v2023_1_Hs_symbols-Unnamed_237
Genes (5): IL2, CYCS, PPM1B, CHRNA6, OR51Q1

Column: peerj-13-20467-s007.xlsx-c2_cp_kegg_v2023_1_Hs_symbols-Unnamed_238
Genes (5): IL20RA, MAPK3, OR51G1, CRKL, CHRNA5

Column: peerj-13-20467-s007.xlsx-c2_cp_kegg_v2023_1_Hs_symbols-Unnamed_239
Genes (5): RPS6KA4, BMPR2, OR2Z1, GRIK5, CCNE1

Column: peerj-13-20467-s007.xlsx-c2_cp_kegg_v2023_1_Hs_symbols-Unnamed_240
Genes (5): BMPR1A, OR51I1, CACNA2D4, CHRNA4, DCC

Column: peerj-13-20467-s007.xlsx-c2_cp_kegg_v2023_1_Hs_symbols-Unnamed_241
Genes (5): OR51I2, CDC42, GRIN1, IL6R, HSPA6

Column: peerj-13-20467-s007.xlsx-c2_cp_kegg_v2023_1_Hs_symbols-Unnamed_242
Genes (5): MAPK7, CDH1, OR52D1, BMPR1B, GRIN2A

Column: peerj-13-20467-s007.xlsx-c2_cp_kegg_v2023_1_Hs_symbols-Unnamed_243
Genes (5): FGF19, OR52H1, SOS2, CHRNA7, CRLF2

Column: peerj-13-20467-s007.xlsx-c2_cp_kegg_v2023_1_Hs_symbols-Unnamed_244
Genes (5): E2F1, OR5V1, GRIN2B, IL6ST, RAC1

Column: peerj-13-20467-s007.xlsx-c2_cp_kegg_v2023_1_Hs_symbols-Unnamed_245
Genes (5): CHRNA1, IFNK, OR2B2, CHUK, SOS1

Column: peerj-13-20467-s007.xlsx-c2_cp_kegg_v2023_1_Hs_symbols-Unnamed_246
Genes (5): GRIN2C, IL7, ZBTB16, MAPK1, CLCA1

Column: peerj-13-20467-s007.xlsx-c2_cp_kegg_v2023_1_Hs_symbols-Unnamed_247
Genes (5): PF4, OR1I1, DUSP14, CHRM5, RAF1

Column: peerj-13-20467-s007.xlsx-c2_cp_kegg_v2023_1_Hs_symbols-Unnamed_248
Genes (5): MAP4K2, PRKCB, CXCL2, OR52E4, GRIN2D

Column: peerj-13-20467-s007.xlsx-c2_cp_kegg_v2023_1_Hs_symbols-Unnamed_249
Genes (5): CHRNA3, PRKCA, MAPK8, PRKX, CXCL3

Column: peerj-13-20467-s007.xlsx-c2_cp_kegg_v2023_1_Hs_symbols-Unnamed_250
Genes (5): BMP2, OR52N2, SLC2A1, EGFR, CHRNA2

Column: peerj-13-20467-s007.xlsx-c2_cp_kegg_v2023_1_Hs_symbols-Unnamed_251
Genes (5): OR52E6, NR3C1, CEBPA, PF4V1, MAPKAPK2

Column: peerj-13-20467-s007.xlsx-c2_cp_kegg_v2023_1_Hs_symbols-Unnamed_252
Genes (5): BMP7, OR52N5, EGF, S1PR2, FADD

Column: peerj-13-20467-s007.xlsx-c2_cp_kegg_v2023_1_Hs_symbols-Unnamed_253
Genes (5): LTB4R, OR2J3, RHOA, RRAS, IFNL3

Column: peerj-13-20467-s007.xlsx-c2_cp_kegg_v2023_1_Hs_symbols-Unnamed_254
Genes (5): OR2B3, RAD51, GRIK4, IFNL1, TAOK3

Column: peerj-13-20467-s007.xlsx-c2_cp_kegg_v2023_1_Hs_symbols-Unnamed_255
Genes (5): P2RY8, OR52N4, TNFRSF21, GNG12, ELOC

Column: peerj-13-20467-s007.xlsx-c2_cp_kegg_v2023_1_Hs_symbols-Unnamed_257
Genes (5): IFNL2, OR52E8, IL1B, ELOB, CHRNB2

Column: peerj-13-20467-s007.xlsx-c2_cp_kegg_v2023_1_Hs_symbols-Unnamed_258
Genes (5): OR9G1, MRAS, FASLG, CXCL8, CHRNB3

Column: peerj-13-20467-s007.xlsx-c2_cp_kegg_v2023_1_Hs_symbols-Unnamed_259
Genes (5): CHRNB4, OR13J1, IFNW1, NTF3, RAC2

Column: peerj-13-20467-s007.xlsx-c2_cp_kegg_v2023_1_Hs_symbols-Unnamed_260
Genes (5): P2RX2, IL1R1, DVL3, PPBP, OR8J3

Column: peerj-13-20467-s007.xlsx-c2_cp_kegg_v2023_1_Hs_symbols-Unnamed_261
Genes (5): TP53, S1PR4, OR5B12, ERBB2, TSLP

Column: peerj-13-20467-s007.xlsx-c2_cp_kegg_v2023_1_Hs_symbols-Unnamed_262
Genes (5): FAS, IL4, OR56A3, P2RY13, DVL2

Column: peerj-13-20467-s007.xlsx-c2_cp_kegg_v2023_1_Hs_symbols-Unnamed_263
Genes (5): SCTR, BID, NR4A1, IL4R, OR56A5

Column: peerj-13-20467-s007.xlsx-c2_cp_kegg_v2023_1_Hs_symbols-Unnamed_264
Genes (5): IL5, OR51B2, P2RX6, TGFA, PLA2G2C

Column: peerj-13-20467-s007.xlsx-c2_cp_kegg_v2023_1_Hs_symbols-Unnamed_265
Genes (5): RAC3, FASLG, P2RY14, IL5RA, OR5AK2

Column: peerj-13-20467-s007.xlsx-c2_cp_kegg_v2023_1_Hs_symbols-Unnamed_266
Genes (5): NTRK2, RXRB, IL6, OR52L1, NPFFR1

Column: peerj-13-20467-s010.xlsx-Supplementary_table_x-11个候选基因-Unnamed_1
Genes (11): BSG, PLAUR, CYBB, UCP3, DDIT4, UCP2, ACE, TRAK1, EPAS1, SLC8A1, BCL2
